Source: Rummagene, which extracts columns of genes from supplementary tables. Genes are given as human symbols even where the study used another organism, and not in the table's order.

Genes (13): ACTB, CASP8, CCL2, COL4A1, COL4A3, GAPDH, LAMA1, LAMA5, MMP9, NPHS1, PODXL, SYNPO, TRPC6
Column: ADHM-14-0-s001.pdf-2-Gene

Paper: PMC12232126
